Paper: PMC8798035
Source: Rummagene, which extracts columns of genes from supplementary tables. Genes are given as human symbols even where the study used another organism, and not in the table's order.

Column: tcr-09-02-647.nxml--Name
Caption: were grouped together based on known associations with tumor growth, angiogenesis and immune activation (**Table 1**)  Plasma protein chip screening results of ESCCEpo RThrombospondin-5TLR4TLR2FGF-21OPNMIP-3bBAFFFAS LIFNab R2NGFRTSP-1TGFb3CD14Insulinb-NGFIL-2 RgIL-7TNFaNT-4VEGF-CIL-6NT-3VEGF R3HGFFGF-19PRLIL-2IL-8PDGF-AALIGHTFGF-7MIP-1bPIGFIL-4G-CSFLAP(TGFb1)VEGFBDNFRANKANG-1IL-1 RIIL-1aG-CSF REGFMCP-4SDF-1aP value
Genes (26): ANGPT1, BDNF, CCL13, CCL19, CD14, EGF, FGF19, FGF7, HGF, IL2, IL4, IL6, IL7, NGFR, NTF3, NTF4, PIGF, PRL, SPP1, THBS1, TLR2, TLR4, TNFRSF11A, TNFSF13B, TNFSF14, VEGFA
